Paper: PMC6429826 (part 2 of 2)
Gene lists read by software from the paper's tables and supplementary files (Rummagene). Names were converted to human gene symbols, whatever the organism studied; row order is not kept.

Column: 13148_2019_649_MOESM2_ESM.xlsx-MLID_BWS1_hyper-Genename
Caption: All significant DMPs per patient are listed in Additional file **2**  Table S1. Significant hypermethylated DMPs per patient. (XLSX 3887 kb)
Genes (399): DPF1, CENPH, LCP1, SRM, UNC13A, SPTBN4, USP37, DNMBP, TMEM132E, OLIG2, TEX9, ALK, CFAP70, PCGF3, EFNA2, AGBL1, TTC33, GALNT9, HLA-DPA1, CHRD, KLHL29, PER3, NPAS4, MUC5B, GSC2, ANXA5, GIMAP7, GLT1D1, PSMD11, AHRR, NEK9, ZC3H3, TFPI2, TRAP1, DUSP22, GALR2, TMED4, RHOT2, ANO2, VIPAS39, KCNA4, CEBPB, PIGB, RGS7, CACNA2D3, ABTB2, EML6, SORCS2, HOXB3, STK40, PLIN4, OLFM2, IQUB, SUCLA2, KLK4, NKX2-8, OLFML2B, TCHH, CREG1, PCDH17, VWA7, ASIC2, SFSWAP, TCIRG1, SLC7A5, MTERF1, TGFBI, KL, ESRRA, H2BC11, ST8SIA5, BRK1, PLXDC2, GSTO2, CBX4, FAXC, TNRC18, EXOC6B, KIRREL1, SLC2A7, SLCO4C1, FBXO11, TTBK1, PLXNC1, SRCIN1, TMEM18, PDE4C, VAX2, HDAC4, GNAO1, APOBEC2, FAAH, GABBR2, KCNA7, DNAJB4, DOT1L, PROKR1, BNIP3, SMG8, ICE1, RGS7BP, CACNB1, FOXG1, NTAQ1, TRMT10C, CRBN, HRK, SESN2, SLC17A6, LGALS3BP, RALGPS2, ZNF691, ZMIZ1, KDM4B, DDOST, NEU1, SLC9A3, HELT, NRROS, ST6GALNAC5, PSMC1, VRK1, GRID1, CLDN15, PCBD1, TBC1D16, PGS1, AQP5, COBLL1, GALNT3, DENND6A, PRPF39, STK33, ADCK5, C1QL2, SMO, RNF207, FNDC1, HTRA1, EGFL8, NPBWR1, BAHCC1, ARSI, KIF1A, ACACB, LAMP5, OSBPL11, RADIL, MYO1H, GLO1, GDNF, GRIN2D, NFKBIE, UNK, SDF2L1, RPRML, REXO2, UBR2, ADAMTS19, COL5A1, IFT172, IDE, SDAD1, RAC2, TBL3, LZTFL1, OR2L13, SCNN1B, LRBA, PHACTR3, CACNA1E, ELL2, PCYT1A, NAT16, NCKAP1L, TYRO3, CCND1, LHX2, CCDC116, GRM3, MMAB, DIP2C, FBXL7, FAM151B, TAT, USP42, ANKRD28, BRD2, EMP1, TENT5C, TAS1R2, DPP6, SLC32A1, COX6A2, CMIP, PPFIA4, SIPA1, SEC14L2, CHUK, RPF1, ANKLE2, LAMC3, GNG7, CFDP1, FAM110C, CLIC6, GCLM, SEMA4F, AHNAK2, LMTK3, BRINP2, PDE4A, RALB, KLF13, RPL24, TRIP4, RFWD3, HSPG2, AQP6, SFXN5, BUD23, COL4A2, ICAM5, SPC24, ERN1, TMED9, TECPR2, PYY, PRMT8, CPNE2, APC2, LIPE, SNTG2, MYO1E, VPS4B, NR2C2, SLC43A2, PAH, KIF26B, KCNK2, KLF16, PDX1, TTBK2, RHBDL1, PACC1, CDH3, AHDC1, SLC38A9, GALNS, DNAAF5, LARP1B, BRMS1L, TTLL13, SORCS3, C19orf25, DHDH, CXCL3, TEAD1, NFE2L1, HLA-DRA, CYRIB, TIAM1, DHTKD1, TTLL4, PLGRKT, FAM171B, NKX3-2, TNXB, PRSS16, EPHX3, NWD2, SGMS1, SH3GL1, CHP2, SLC39A9, HSD17B7, ZNF530, ALKAL1, CCL26, SHANK2, ZFP41, SHISA6, LASP1, INPP5A, POLR1A, ANK3, MR1, HTR1B, TUBA8, GRID2, ALCAM, MC3R, SYCN, LVRN, SRP68, CCDC88B, GMPPA, TAF7, DBX1, SGPP2, FEM1C, ADRA2B, SLC25A37, MUCL3, CYP17A1, BMP7, ZIC5, DLX5, DPP9, ZNF132, SNX29, LUM, BARX1, GGA2, PRLHR, TMEM102, TBX10, DOCK5, TTLL8, SND1, PCDHB2, C19orf47, FGF12, DPP10, OCA2, MFAP1, TTC9B, SLC17A7, FBXL17, HEMK1, CSMD1, PDSS2, ATP10A, TRPV2, FAAP20, CCDC126, ABCD2, VSX2, RBP3, COPS4, PIP5K1C, INSM2, PLCB3, YOD1, RAD52, CDC42BPB, LRRC39, HYI, COMP, GPR153, ARHGAP22, GPATCH3, ZNF70, ECPAS, RASL10B, SLC4A9, ARMC1, GDF6, COL4A1, YPEL4, RAMP1, CSE1L, ZNF555, EXT1, TNFRSF1B, SHH, HERC1, MAPK4, RAMAC, SARM1, CYP1A1, USP7, TPST1, PCNT, BHLHE40, ZAR1, CCDC40, RNPEPL1, CCDC54, ZNF445, MAP3K6, DHH, SLC39A6, PDGFRB, BCAR3, USP47, MSRB1, TBC1D12, C1orf174, PAX6, IGSF21, ZC3H12A, TRIM15, HTR5A, WBP4, DNAJC16, PSMC6, MAP2K7, VDAC2

Column: 13148_2019_649_MOESM2_ESM.xlsx-MLID_BWS2_hyper-Genename
Caption: All significant DMPs per patient are listed in Additional file **2**  Table S1. Significant hypermethylated DMPs per patient. (XLSX 3887 kb)
Genes (592): KIFC1, ADRB1, TWIST2, MANSC1, ADRA1B, BSX, BHLHA9, SH2B2, KCNK4, SLC24A5, RAB43, ARC, CA5A, YTHDF1, VSTM2A, ZNF518B, UBR3, ONECUT1, TBX4, SLC8A2, DHH, IRX3, RTN4RL1, PLPP4, TMEM233, RAI1, MARCHF11, ADGRD2, LIMD1, ADAMTS8, TTC23L, COX14, ASCL2, ROBO1, UBE4A, ATP6V0C, TMEM167B, CFAP126, CXCL14, IRS2, HCN1, TMEM54, STMN2, FRMD4A, LRRC10B, CENPH, METTL24, VIPR1, ISL1, ITPKA, ZNF875, SIM1, RIPPLY3, SLIT2, GMDS, DYNC2I1, ZNF543, ABHD1, KCNK12, IHH, ATP10A, UCP1, PCDHB16, IFT140, ENGASE, GJA3, PCDHB4, FOXD3, CNIH3, FGF17, KCNQ3, SCRT1, LRATD1, PCDHB6, CYP4V2, CHST2, PTH1R, ACTN2, TRIM15, CDC42BPB, TCERG1L, KCNA5, OPRK1, UNC5A, INSM2, YAF2, CEP72, ADGRB2, NKX6-2, CDH6, PRSS22, LYPD3, LINGO3, PODN, DIP2B, LRRC14B, YWHAG, PCDHB11, SGPP2, IMMP2L, RGS5, PLCE1, TBCD, GALR1, LACTB2, NCCRP1, IRX1, SORCS2, PLA2G2C, MBOAT2, ADRA1D, PAX9, PACSIN1, FEZF2, GSC2, KHDC1, HOXD12, UGGT2, ING5, FBXO39, NFIL3, TP73, SCRT2, SLC6A3, ONECUT2, FAF2, NALCN, WNT10B, IFT38, CSMD1, ARMC1, VAX2, NRG1, PAQR9, SLC7A14, FAM43B, LHX2, EPHA7, TTLL9, ACTA1, PTP4A1, ADARB2, BMP2, NMBR, CPLX2, IGSF22, ISL2, MARCKSL1, PPM1L, PCDHB15, SIPA1L1, MYO5B, SNF8, SACK1F, SMARCC1, MAFA, CARD10, CLVS1, POU2F3, RIPPLY2, ANKRD44, GNG7, STAC3, GAREM1, OR51Q1, LSM4, MESP2, EXOC3L2, DIS3L2, SERINC2, NT5E, IFNGR2, ZFYVE28, COL9A3, ELOVL2, HUS1, PAX1, NAT16, PRSS12, DUSP18, SLC8B1, ANKRD11, BMP7, KCNK2, ENDOD1, ZNF703, YIPF4, KCNA7, CPLX3, ESRRG, PDE4DIP, LMF1, HSF5, AP3B2, TCF15, THOP1, KCNJ3, HOXD4, CCDC88C, SHANK1, DCC, FIGN, PRRT1, PEX5L, SIX3, GATA4, SELENOM, RGMB, DDIT4, DLX5, NR2F2, RGS16, CHRNB1, H4C3, NEFL, GBX2, HOXD1, HTRA1, COL20A1, LIPT2, HES5, FBXO46, SRCIN1, KIF2C, EXOC3L4, SHROOM1, MT1E, GJA8, PARVA, QNG1, KCTD16, PCDHB3, COL19A1, GALNT3, FAT1, HPCA, GIPR, CILP2, TERF2, TSPAN2, POU3F3, SGMS2, AGPAT5, SDR16C5, HS3ST3A1, CBR1, TMEM41A, OTUD7A, EBF3, CARD11, SOST, PRPH, FBN2, COG1, HS3ST1, GPR12, TTLL8, NOL4, MMP9, CELSR3, COL9A2, DLGAP3, ARHGAP44, H3C3, ALDH1A3, VENTX, DACT2, FOXB2, MSX1, SHC3, ITGA4, SFRP1, CYP27B1, LHX8, LVRN, SYPL2, APCDD1L, COL27A1, ICAM5, RFX4, B3GNT9, LONP2, IRF4, FOXE1, NFIX, TMEM132C, SLC17A7, GDAP1L1, ALX4, ELAVL4, ADNP2, GDPD5, GUCY1A2, OSR1, CFAP100, SNED1, SCNN1B, TENM2, CARMIL1, RPL10A, PNMA8B, MUC21, BAIAP3, RASA3, MTG1, RGMA, SYT7, USP29, MTSS2, ATXN7L2, HRK, CHL1, BTNL9, DCLK1, NID1, NLRP6, DPYSL4, TLX2, SCIN, PCDHB5, ARID3C, LBX2, ECEL1, MAPK8IP1, KRT85, PRUNE2, COX5A, ZKSCAN4, KLK4, PELI2, ANKRD34C, NPAS4, CTXN1, SHISAL2B, GPR6, FOXG1, E4F1, SPEG, PTF1A, TRIOBP, MYCBP2, COMP, GRIK3, CAMK4, GALNT10, GDF6, ALOXE3, DPP9, ID3, GTF2E2, RSPO1, CRACDL, CSNK1G2, MRPL49, NR2F1, RNF217, ADI1, MTCL3, SPATA2L, CELSR1, WHAMM, DISP3, OCA2, PLCD4, MEOX2, MDGA1, NXPH1, JPH3, SLC25A12, BDKRB2, TFAP2D, GRM3, FFAR4, IREB2, RIPK1, VGF, TSLP, LTBR, SOX8, NMNAT3, PPFIA4, GPR25, FOSL2, SHANK2, FARP1, PRKD1, OSBP2, SNRPF, UNKL, EN1, THBS4, NFRKB, COL5A3, PPP1R3G, CCAR1, TTC33, GAS2, MARCHF1, STOX2, FBXO16, TMEM52, KCNS3, FGF22, CLIC6, CCNP, ZDHHC19, ACAP2, BARX1, OTP, SOX12, SDR39U1, LHX5, UNC5D, IRX6, BRD1, SNX22, CORO6, PPM1E, SLC35A3, ANGPT4, XYLT1, FLVCR2, CPLX1, YBX2, ZNF35, ANKLE1, ABCG5, C10orf88, DVL1, PRDM13, EMX1, FGF19, GRM8, ZNF324B, NBEA, HES3, RGS7, ATP5ME, F12, PHACTR3, IGFBP7, HOXC12, PPP2CA, CCDC57, ECPAS, TOMM7, THEM6, TBX18, MMP15, KLHL35, ADCY8, FAM222A, DAZL, CACNA2D3, PCDHB2, EVX1, ADO, ZNF287, NFIC, GRIK5, SLC35D1, GRIN2B, DMRTA2, PTH2, APC2, PHF20, PCGF3, TEKTL1, GLB1L2, KCNB2, SCUBE3, THAP4, SLC38A9, KCNS1, EPOR, NSUN4, MMEL1, CCND1, WDR74, CHST12, CBLN1, PTGER4, NKX2-8, GAL3ST2, SERGEF, CACNA1E, PCSK2, DRD4, SYCP2, TRIO, PDE1C, TRIL, APBB1IP, RBM47, H4C13, TMPRSS11D, RNF207, GMPPA, TSNARE1, WNT6, UTP25, ZNF283, KLHL40, DTWD2, IGFBP1, PLCXD3, TMEM179, IL17RA, CRIM1, MYBPC2, MB21D2, CCDC69, RBM45, GATA5, PDGFB, JUN, IGF2BP3, INHBB, ATP1B2, CELF5, MRPL12, ADCY5, KAT2B, SLC10A4, SLC5A8, TSC22D1, HOXC4, MTNR1A, PDX1, AJUBA, RANBP17, KLF4, TENT5B, PDRG1, GNL1, ZMPSTE24, DSCAML1, ADAMTS17, EPHA8, CARTPT, EPHB1, OTX1, GABRG3, EPHA10, SLC6A5, UBE2V2, KLHDC8A, KCNJ9, AGBL4, PRDM12, CSMD2, OLIG2, KCNQ1, GPR88, MAGI2, MYCBPAP, FAM181B, RAX, PXDN, FAM171A2, SOX18, PAX5, TRAIP, PXDC1, MYO15B, LMTK3, FAXC, ZNF578, ZNF513, ZNF492, SYT13, SLC15A1, TEKT3, SERTAD2, KLHL14, CAVIN3, CTSC, SPSB4, EOMES, PRDM14, SLC35F1, EGFLAM, BUD23, PRLHR, ARSI, CEMIP, MEGF6, GRIN2C, ZIC5, STAMBPL1, NECAB1, HTR6

Column: 13148_2019_649_MOESM2_ESM.xlsx-MLID_BWS4_hyper-Genename
Caption: All significant DMPs per patient are listed in Additional file **2**  Table S1. Significant hypermethylated DMPs per patient. (XLSX 3887 kb)
Genes (454): DNAAF5, STARD10, NKX2-4, GLI2, KCNAB3, FOXD3, TRIOBP, TACSTD2, MINPP1, G0S2, DCBLD1, NKX2-8, AHRR, PGR, FOXP1, TLX2, GAS7, KCNA4, SOWAHA, CHST9, SOX17, SVEP1, LHX5, EMP2, VSNL1, INAVA, ESYT2, MSX1, PLPBP, PRR15, HOXD11, KIF7, SIX3, ADGRL2, FLRT2, FAM171A1, UNKL, LPIN3, ADAP1, CRIM1, ANO3, LBX2, FBN2, NTN1, PRDM13, ALX4, TUBGCP3, TNXB, COL5A1, KRT6B, PTH2, TLX1, ZNF784, DEGS2, HSD17B7, ZNF492, GFRA3, COTL1, HEPACAM, HES3, HOXC13, PAX9, RNF32, RNF207, HES5, ZNF132, NKX3-2, LRP1, SPEG, PRRT1, MATN1, RPA2, ARRDC4, CLDN11, NTN4, KCNV1, RIMS1, DNAAF3, MOGAT1, CGNL1, ANKFY1, MNT, NR2E1, AP5S1, XYLT1, S100A6, HSPH1, HOXA7, PRPF18, ESPN, DKK2, TRIM27, DOCK2, MISO1, DYNLT2B, CARTPT, GRIK5, IKBKB, NR5A1, C3orf52, PRDM6, SH2B2, GALNT17, GPR88, SLC43A2, NETO1, ALDH1A3, PKNOX1, CCDC33, GLB1L2, CMIP, ZCCHC4, ETNK2, PDE1C, SOCS1, CCK, EML6, HAAO, CCSER1, KLHDC4, TNK1, CELF5, SOX12, VGF, TASOR, NKX6-2, ZDHHC22, IRS2, SELENOM, MTNR1A, YWHAQ, CRTAC1, VAX1, ZDHHC5, SRCIN1, KNDC1, DLL4, ANKS1B, CAPN15, PRDM14, MYH9, CLEC3B, VWA7, WNT7B, USH2A, ZKSCAN4, HS3ST4, FAM135B, COX4I2, HRH3, NANP, NOS1, CHMP2B, GCM2, ZAR1, RASA3, MECOM, SLC16A11, FIGN, ATP13A1, HIP1, CDK2AP1, GNB1, IRF6, CXCL5, KLRG2, ZNF582, SOX9, SLC49A4, GABBR2, PARVA, PLEKHG2, RDH11, TERF2, SFPQ, KCNN2, KIF2C, EPHB3, H3C6, NEU1, NUB1, PEBP4, PEMT, LONRF2, PYCR2, SLCO2A1, PANX1, ECE1, TTC9B, MARCKS, MAL2, NT5E, TEAD1, TOR4A, HDAC4, SOCS3, HS3ST6, COL1A2, CAMTA1, VTI1B, TMEM161B, ADAMTSL5, GPR83, CRISPLD1, SLC25A1, TMEM170B, DBX1, ZNF536, BFAR, FGF4, OBSCN, PGLYRP2, TBKBP1, NOVA2, LAD1, FAM171A2, SIX6, LRFN1, C5orf58, CBFA2T2, NAALADL2, PARP11, PSD3, OR12D2, THBS3, BORCS5, GJC2, AGPAT5, PRPH, NPFFR2, WNT3A, ZFP41, FOXJ2, KRR1, GPR25, MATN3, PITX1, GDF9, SYT6, RAB32, HTT, MARCHF11, ZNF385D, ZNF875, SNTB1, KCNQ1, KLHL29, AMOTL1, ERICH1, NEO1, NKAIN3, SLC35F3, DHX35, PTPRQ, GIPR, PRTG, KIF12, OSR1, PAX6, MAP3K1, LACTB2, LRATD1, NAA38, SYT7, CNTNAP2, TNFSF18, DNAH11, GAREM1, GLT1D1, SFMBT2, DOCK5, ZFP64, ANGPT4, CD9, NMBR, IRX5, RTN4RL1, SLC32A1, CALY, RAX, MEGF6, KLF13, ENTREP1, KCNIP4, ESAM, INPP5A, KLHDC8A, MAFA, ASB16, DMRTA2, ANKH, MEGF10, RNF4, GRIN2D, ZC3H18, PLEKHM3, BMP2, STOX2, NALF1, CYP4V2, R3HDML, FANCF, ZFP37, COMP, KIFC1, FEV, ROBO3, SLC17A6, GPR139, GBX2, DHRS3, B4GALNT4, ICAM5, SEC14L3, NEUROG1, SIM1, CCDC88C, VPS18, CACNG2, FOXA1, ZNF846, CHD7, MCTP1, PPME1, PDX1, CNPY3, HOXA2, TRRAP, CNIH2, ZNF35, TBX18, EIF3A, KCNK12, FOXB2, COQ8A, SLC8A2, PPP1R14A, BHLHE22, PER3, DLX5, EGR4, POLQ, IGF2BP3, E4F1, ARHGEF26, NCLN, MED12L, LBH, HECW2, CEBPB, TP73, C1orf35, ALX3, KCNS3, RBM26, HLA-DPB1, RIPK4, IGSF21, ADGRB2, ATG3, RANBP17, CCDC175, PODN, RERG, SOX21, KCNH4, TAFA5, STC2, FOXG1, STAC2, CELSR3, KLF14, FLOT1, OTP, IGDCC3, MAFK, PROKR2, GPR78, ENTPD3, FUZ, NPBWR2, YY1, ATOH1, DISP2, NOL10, PTPN14, STK3, ABHD18, NOG, HOXC10, SLC17A7, SYNDIG1, SEMA5B, GTF2B, TNNC2, EEF1A2, BTBD3, CLMP, ACADL, DPP9, CA5A, RARS1, GABRA4, ZDHHC6, NDUFA10, GDAP1L1, CARD10, ITPR3, KLF4, KDM4B, BEND3, RHCG, HS3ST2, ASXL3, MARCHF1, DIP2C, GRIK3, PNPLA5, MEGF9, C2CD5, CHL1, MAP3K6, TEKTL1, MYT1L, HCN4, FCER2, EIF5B, ATP10A, CIMIP1, NPPB, FOXO1, MLYCD, GOT2, CNTNAP5, FGF17, GMDS, IZUMO1R, DRD4, CDO1, SOX18, CCDC28A, MTCL3, EGR1, LMTK3, MEI1, EN1, LENG9, CHST6, LAMP5, ZNF593, RPS15, GJA3, NXPH1, NALCN

Column: 13148_2019_649_MOESM2_ESM.xlsx-MLID_BWS5_hyper-Genename
Caption: All significant DMPs per patient are listed in Additional file **2**  Table S1. Significant hypermethylated DMPs per patient. (XLSX 3887 kb)
Genes (112): CREB5, PTP4A1, FAM186A, DDX51, TGFBR3, ADAMTSL1, ROBO3, EPHA6, NPHP4, R3HDM4, PKN2, TRNP1, CDIN1, MTA1, ATF3, PXDN, PCSK1, FBXO32, LRP1, ALOX5, WBP2NL, ZSWIM4, KIFC1, ZNF598, CAMTA1, COL27A1, TMEM116, DNAAF5, RAB40C, FBRSL1, FGF14, GNA11, ONECUT1, RTN4RL1, STK11, KCNB2, CUL1, PPP2R2C, C3orf52, SLC1A2, QTGAL, CCDC6, HDAC4, SHQ1, ING5, PANK4, SPTBN2, ARMH4, MRPL20, RAB40B, ADARB2, ERC2, NTN4, RTTN, BOC, ABCA3, GPR161, RPS6KA5, RPRD2, RSPO1, FAM171A1, MAP1S, RNF126, HIBADH, CCDC38, EFNA5, MRPS28, MRPS23, SCAND3, ALX3, GEMIN5, UVSSA, PAPLN, VTI1B, CDC42BPB, DNAJA2, NT5DC1, PTPN21, KLHL23, CLEC2B, MAST3, SPG7, UNC45A, TK1, LIPF, ETV7, C1GALT1, BAHCC1, ASCL1, HLA-DMA, SUN2, MIA3, ACBD6, SLFN12L, HHEX, LDLRAD3, ELL2, RAB11FIP4, WWC2, WNK4, KHDC3L, CSMD1, STK3, SHC2, RANBP1, RPL37A, AQP8, SLC19A2, RNF4, MRPS18A, DCUN1D2, PATJ

Column: 13148_2019_649_MOESM8_ESM.xlsx-hyper_BWS22-Gena_Nam
Caption: COST region analysis are listed in the Additional file 7: Table S6, Additional file **8**  Table S7. Significant hypermethylated DMPs within the COST regions (per patient). BWS patients that did not display aberrant methylation in imprinted COST regions are not included in this table. (XLSX 38 kb)
Genes (5): PEG3, FAM50B, NAP1L5, PLAGL1, MEST

Column: 13148_2019_649_MOESM8_ESM.xlsx-hyper_BWS24-Gena_Nam
Genes (14): NAP1L5, GET1, DIRAS3, SNU13, RB1, MCTS2, L3MBTL1, GRB10, FAM50B, ZNF597, NNAT, PEG3, PEG10, MEST

Column: 13148_2019_649_MOESM8_ESM.xlsx-hyper_BWS25-Gena_Nam
Genes (15): PEG3, MCTS2, PLAGL1, INPP5F, ZNF597, PEG10, DIRAS3, MEST, L3MBTL1, NAP1L5, NDN, GRB10, SNU13, GET1, FAM50B

Column: 13148_2019_649_MOESM3_ESM.xlsx-BWS11_hypo-Genename
Caption: DMPs per patient are listed in Additional file 2: Table S1 and Additional file **3**  Table S2. Significant hypomethylated DMPs per patient. (XLSX 1129 kb)
Genes (162): FYB2, STOX2, KRT86, HSPG2, DIP2C, CCAR1, LRRK1, FOXK1, MTA1, GOLGA6L6, KNDC1, NCOA5, ABCA7, SOS2, ZDBF2, XKR6, PGAM1, CHST15, EHD3, ST14, UACA, LAP3, OR10H2, KCNJ12, TSNARE1, OR13A1, WRAP73, ETAA1, INSM1, DLGAP2, ATP10D, DMTN, EVPL, CAMSAP1, ARNT2, POLD3, PRRC2A, GLDN, MAML3, SWSAP1, SAC3D1, ACAP1, PHLDB3, CYCS, AHSA1, RAB1B, CCDC102A, EIF1B, STK32C, INPP5A, CRADD, UBE2QL1, FFAR1, COL23A1, ARF6, ASB1, GNL1, RGS6, SYCE3, CDYL, ADCY2, VTA1, IL7, C8orf76, TNS1, ADCY9, SLC6A1, ZZZ3, HLA-DOA, TPRG1L, SAMD12, USP42, ADGRD1, SGMS1, ZFYVE28, SLU7, F10, SNED1, DNAJB8, BAIAP2L1, AGR2, TCERG1L, GATA6, TGM1, EMP2, SLC8A2, ZNF143, TPCN2, CBL, ITPKB, BICDL1, USP13, TENT5C, ASPHD2, WDR27, CD8A, PIK3CD, CLDN9, HSPA5, SH3RF3, CLN8, PPP1R11, LMNB1, ESPNL, PPP1R16B, GFRA3, NR4A2, ICAM5, MRFAP1, MEGF8, HARBI1, MAP2, PRKACA, IMMP2L, GOLGA3, TRIM27, ADAMTS10, LRP2, TRNP1, NME5, PCDHB7, FAM91A1, VGLL3, SLC25A4, ITGAX, SLC12A7, OR5V1, IL1R2, ADGRL4, MUC2, MB21D2, GALNT9, KCNK13, CYP2D7, UBL3, NPHP4, ULBP1, DUSP22, CCND2, JAGN1, SCPEP1, CARS2, NMRK2, C18orf21, ANKRD55, MMP21, OVCH1, SERTAD3, DIP2B, FRA10AC1, NTN1, TNFSF10, SSH2, CBX4, HLX, TMEM125, ADAMTS12, ZNF469, HAMP, FBRSL1, DNAH11, SRM

Column: 13148_2019_649_MOESM3_ESM.xlsx-BWS13_hypo-Genename
Caption: DMPs per patient are listed in Additional file 2: Table S1 and Additional file **3**  Table S2. Significant hypomethylated DMPs per patient. (XLSX 1129 kb)
Genes (113): SLC2A1, RBM26, PHLDA1, CHST12, DNAH17, CPEB3, VTI1B, CNTNAP1, KHDC1, GRAMD1C, LRRC59, ARHGEF17, SCMH1, AHDC1, ALDH2, PPP4R3A, RNF169, BIN3, TRMT61A, AVP, B3GALT4, TSNARE1, AP1M2, DOCK3, CHST11, ZNF24, AMN, FHAD1, WNT1, FAM117A, SGCZ, NEK8, CPLX4, NOTCH4, MAP3K11, WSCD1, LIPT2, EEF1AKMT1, EID2B, LIMD2, KCTD2, CAPZA2, TWF2, TXNIP, TMEM161A, FUCA1, FAM20A, ARVCF, KPNB1, ATOSA, PRKCA, STAC2, NCS1, RFX7, ZNF880, ANXA4, CASKIN1, KIAA0930, POMT2, ATF3, ONECUT2, TNKS, RBM20, SDK1, SPRY2, IL7, TMEM160, MKX, INO80B, PPP6R1, ZSWIM6, USP54, BNIP3, LDHB, EFHC1, OBSL1, MAP1S, ZNF782, RGS6, GUCA2A, IMMP2L, VENTX, PINK1, CPE, STARD4, ANKRD28, TGOLN2, FAM120B, ZFPM1, LIPE, PPFIBP2, PIGT, EOGT, GALNT9, DIPK1C, BRD3, RAB6C, OR51S1, NSG2, ADARB2, TMEM97, ZNF488, NKD2, E2F8, UNC5B, DENND3, PDE4DIP, COQ3, MED4, TBC1D10A, HOXA2, RGSL1, DDX6

Column: 13148_2019_649_MOESM3_ESM.xlsx-BWS15_hypo-Genename
Caption: DMPs per patient are listed in Additional file 2: Table S1 and Additional file **3**  Table S2. Significant hypomethylated DMPs per patient. (XLSX 1129 kb)
Genes (108): ALKBH7, ELK3, HSPG2, FMN2, HEBP2, RNF146, OR2J2, UBE2QL1, BRI3BP, SLC29A2, EIF3G, MAML3, ZFR2, SLC26A2, UNC13A, TMEM97, POMT2, TEX30, CEP41, DARS2, MBLAC1, GNG7, EGF, TRIM40, TP53INP2, RESF1, IMPA2, TEAD1, SLC17A9, POLR3A, ZNF790, CBFA2T2, AHR, SF3B6, PWP1, UCHL3, ADARB2, EGFLAM, TIGD3, CYSTM1, PRPF6, TMEM106A, ZZZ3, EXOC3, DAGLA, ZNF598, ASCL2, TNFRSF10A, F3, HDAC4, ZNF594, PUS7, ZNF212, DPYSL3, ERGIC1, SUV39H2, FGF6, KDM5B, DLGAP2, TRPA1, LRATD2, RSBN1, VARS1, TTLL8, PAFAH2, AACS, FARP2, NEU3, KSR2, VIPR1, HCN1, MRGPRE, ILDR1, WNT5A, BHLHE41, MBTPS1, JPH3, CELSR3, PIAS1, PRKAR2B, NET1, TADA1, FER, GSTT4, LRRK1, LRRFIP1, C8orf76, GSX1, USO1, GOLGB1, MYSM1, MUC17, EVX2, CAMTA1, GNG12, HAUS3, MAK16, GUCY1A2, NXPH3, TNKS2, B4GALNT1, AFF1, LZTS2, ZC3H12A, ZNF460, SERPINB6, KHDRBS2, SFXN4

Column: 13148_2019_649_MOESM3_ESM.xlsx-BWS16_hypo-Genename
Caption: DMPs per patient are listed in Additional file 2: Table S1 and Additional file **3**  Table S2. Significant hypomethylated DMPs per patient. (XLSX 1129 kb)
Genes (120): MRPL17, ADAMTS15, TUBB2A, RPP21, TCF7L1, PTGFRN, HIP1R, SLC35E1, R3HCC1, KLHL8, SLC66A3, KIF14, GAS1, ACAT1, MTPAP, RAB5B, RHOB, JUN, RBFOX3, VAX1, RNF220, SLC25A33, PCGF3, PEMT, RNGTT, CYP2D7, JPH1, CELF6, PDZRN3, ZC3H15, SIRT7, TMCC2, CLEC14A, TRMT61A, USPL1, PP2D1, FAM53B, TBL3, CAPZB, TXNDC11, BSCL2, R3HCC1L, GDF11, PSMB3, MCOLN1, TPP2, ZNF615, EFHC1, CHPF2, CRYL1, TJP3, SLC26A1, GNPNAT1, LAMP3, DAB1, WNT1, SRD5A2, COLGALT1, PITPNM2, MTMR4, DIP2C, FMN2, SLC35F3, SLC26A3, UCP1, PRDM2, C1orf159, SH3BP1, GNAI3, TECPR1, MRPS27, PINK1, CARMIL2, SORCS2, DLX2, TPPP, DUSP14, TMEM52, SPRYD3, TBPL1, COG7, ACER3, CDC20, ZNF594, GLB1L2, TRAM2, STT3B, ANKRD13A, NOL10, DENND3, ZNF8, SFXN1, MCM6, TRPC3, GINM1, CAMTA1, NCOA2, UPF1, SLC7A11, MYOM2, KLHL6, EEF2K, TCERG1L, E2F3, SLC16A4, CD72, C11orf91, HGS, NGFR, TRIM26, PSORS1C1, ALOX5, UNC13A, TDRD1, CGAS, VOPP1, SLC43A1, E2F8, AIRE, ADARB2

Column: 13148_2019_649_MOESM3_ESM.xlsx-BWS19_hypo-Genename
Caption: DMPs per patient are listed in Additional file 2: Table S1 and Additional file **3**  Table S2. Significant hypomethylated DMPs per patient. (XLSX 1129 kb)
Genes (123): RPH3AL, MARS2, PTPN12, TDRD1, ANTXR2, WBP4, CHST13, ECHDC3, PUS7, CNIH2, DOCK1, BTC, DCDC2, NCAPD3, SH3BGRL2, TARBP1, FAM168A, AVP, ZNF114, UNC13A, KIF3B, PDXP, FAF1, JPH1, H3C4, POLK, MARCHF6, RNF20, CDHR1, CNOT12, ATF3, YWHAG, RIMS4, RHOG, C1orf159, SLC22A23, MYRIP, PRRT1, PLEKHO2, ZNF799, ARMC1, FNDC3A, TMEM263, GNS, FAM43A, YBX2, RBM25, ATP10D, RUSF1, GFRA3, USP3, MUC6, NIPSNAP1, APCDD1, ZNF608, HEXB, NAA15, CALM2, ARL6IP5, HYAL3, RPL29, GMNN, NID1, SSB, RAD9A, MTHFS, TUBA1C, GP5, PABPC4L, PSORS1C1, MRPL15, PP2D1, ASAH2B, PITHD1, RBM15B, GRIN2D, NTAQ1, DUSP22, HDAC4, NECAB2, PCDH20, ATP12A, STAG1, PXDN, RBFOX3, ZNF354C, ELOA, XAB2, RBM20, ZNF423, ADCY2, MYBL2, DIPK1C, FRY, ZFP36L2, DLGAP3, TJP3, URB1, PLXDC2, PIK3R1, NMT2, SAMD14, RNF181, AKAP8L, DNAH3, BRAF, LRRC59, TRIM27, SF3A3, ZC3H12C, COXFA4, SPTBN1, ADGRL2, ZNF143, RIMKLB, PLD5, LONP2, NLRP6, CEP41, FEZF2, KRT86, AAR2, IL7

Column: 13148_2019_649_MOESM3_ESM.xlsx-BWS1_hypo-Genename
Caption: DMPs per patient are listed in Additional file 2: Table S1 and Additional file **3**  Table S2. Significant hypomethylated DMPs per patient. (XLSX 1129 kb)
Genes (121): AGPAT5, KAT6B, TBC1D1, NFRKB, STARD9, SCNN1G, DLX5, CD38, TUBA1C, ZNF444, RAD52, ERN2, GP5, COG1, MAGOH, SLC27A3, IGF1R, CA4, ZNF581, PRKG1, ABHD4, KCNJ5, ZNF165, USP42, GLTPD2, PSKH1, RTL1, BMF, RBM15, CTNND2, NEIL3, KIF22, FOXK1, NDUFS8, LRWD1, TMEM63C, NAGS, TTC5, ZFP69B, CLIC6, PIP4K2A, SLC7A1, SPRY1, PLET1, FZD4, SNX29, FOXK2, HLA-E, TBX18, ZNF703, RASGEF1C, ACTBL2, WDR55, USP12, GPN2, PANX1, ZNF394, UBE2Q1, SLC16A4, DNAJC6, RAD18, EID2B, MED13L, HDAC4, CEP112, ANKRD6, WNT5A, PERP, PPIL4, TENT5C, BECN1, CDC5L, FNBP1, CSNK1G2, RAB2A, OR10A7, WDR73, PWP1, TTC28, ACR, EGR4, DUSP22, ITPKB, PARS2, CHST9, PPIF, NOTCH4, PUS7, ASCL2, PCNP, ADGRA1, PPP1R12C, FANCF, TRPM1, GRK5, QTRT1, FOXN3, MRPS31, SVIL, TMEM97, REV3L, SNED1, CACNA1E, CDKL2, SMDT1, KCNJ10, DNAJC13, KCNQ3, UBLCP1, UFC1, MTCH2, TRIP4, ABCA7, TTC9, MOB3A, GABRB1, MIER3, IPO4, NUBP1, POLE, H6PD

Column: 13148_2019_649_MOESM3_ESM.xlsx-BWS21_hypo-Genename
Caption: DMPs per patient are listed in Additional file 2: Table S1 and Additional file **3**  Table S2. Significant hypomethylated DMPs per patient. (XLSX 1129 kb)
Genes (113): SELENOO, TAMM41, ZNF337, TBL2, USH1G, LYPD3, MUC17, LMTK2, PTDSS2, VDAC1, SHF, OBSL1, RHOB, VTI1B, RASA3, TMEM202, TMEM170B, CLDN3, GALNT12, CUL2, MED10, CCNI, SMG8, SRPK1, NADK, AMOTL1, WSCD1, DOT1L, SPAG7, NFKBIA, MEX3A, MYO15A, TEP1, CXXC4, LRMDA, MUC2, MED9, CIB2, PDX1, BAZ1B, SNED1, HSD17B1, ARF6, ZMYND19, AGPAT5, MUC5B, ANKRD42, PPM1K, DNAAF9, KDM4B, NAA40, SESN3, CDX2, STXBP6, TWF2, WDR55, COL24A1, ALX1, EIPR1, WNT6, SLC6A19, MAGI2, BNIP3, HEMK1, PPP1R14B, CHD1, RPL37, OR51I2, KIF26B, ELMOD2, UBA2, QDPR, BTNL3, USP19, EPO, UGDH, UNC13A, DNAL1, MIA3, FAM171A1, SOS2, TMEM161A, STX6, TRAPPC12, POU3F1, NT5C, AK7, STN1, NIFK, KIDINS220, OR4D6, OSGEPL1, BAHD1, ROBO2, STMN3, USP49, CARMIL1, SLAIN1, RPRD1A, TPPP, TPP2, IFRD1, LRP5, EPHA1, SPRY2, FICD, RSPH14, SLC1A2, CCNT1, FBXO32, XKR6, TBL1XR1, NTN1

Column: 13148_2019_649_MOESM3_ESM.xlsx-BWS22_hypo-Genename
Caption: DMPs per patient are listed in Additional file 2: Table S1 and Additional file **3**  Table S2. Significant hypomethylated DMPs per patient. (XLSX 1129 kb)
Genes (132): KLF7, TFAM, RPL7, PTDSS2, RAN, SRCAP, CYCS, ZBTB12, B9D2, IGLON5, RNF44, SPATA18, VAT1, UBXN2B, RSPH14, CDC37L1, HACD3, LMO7, CAMTA1, FOXJ1, DGKD, LAMB1, NOL4L, MAD2L1, PPP1R16B, ARHGDIG, FAM20C, RNF11, SH3RF2, DCAF1, NAB2, FBLL1, ARHGEF26, MTMR10, TTC17, DYNC1LI1, HSD17B8, TMSB10, FEM1C, CA8, UBE2D1, CHST9, ACTG1, RBM25, DNAJC6, SERINC5, PPM1E, MYEOV, IDH1, C1orf216, GRIN2D, YTHDF1, TNFAIP8, COA6, BSN, HSBP1, C1QTNF2, TNFRSF21, INHBB, DOT1L, KCNMB4, CCDC174, RNF10, NME6, TMIGD1, H3C10, NPY, LOXL1, MAT2A, PRMT2IP, NXPH3, RNASEH1, NKAIN1, AKT2, IDI1, AKAP6, AP1S3, CCDC150, KLHL25, HARS2, ZFAND2B, SLC16A8, CASTOR1, GAS1, DDN, PEX5L, CAPN14, SLC43A1, MOB3B, PDX1, SLC26A3, ISM1, CATSPERG, TRMT61A, NUDT16L1, OSBP, BAZ1B, CACNA2D4, TAPT1, DUSP22, SH3PXD2A, NRROS, MRPS27, CREG2, MTHFR, TTC9, DDX59, CNTLN, PXDC1, TUT1, XPOT, UBL3, CBX7, MED28, CMTM2, NPAS2, XPO1, SERTAD1, EMX1, CYP1A1, LRIG2, MAVS, FLOT1, RBM14, CSMD1, AUH, KIF11, CPN2, RB1, TMEM222, CDC20, KCNN4

Column: 13148_2019_649_MOESM3_ESM.xlsx-BWS3_hypo-Genename
Caption: DMPs per patient are listed in Additional file 2: Table S1 and Additional file **3**  Table S2. Significant hypomethylated DMPs per patient. (XLSX 1129 kb)
Genes (74): SIX3, C12orf75, DDX60L, WNT6, GRAMD1B, PRR5-ARHGAP8, DTWD2, CLPTM1L, LPIN1, CXADR, MAP3K5, BRD4, ITPR2, DCTN6, SIPA1L3, FUBP1, DUSP22, ONECUT2, F2R, CTCFL, MTPAP, FOXK1, FOXN4, AP5Z1, TMEM229B, SLC31A2, UBTD2, LSG1, GNG7, CBX7, DIP2C, DSG2, CDH17, H3C11, SLC16A8, SHFL, RASA2, MTMR6, PCDH20, MYO1E, BTBD10, ZFPM1, KHDRBS1, ATP13A1, IFT140, TMBIM4, FLT3, METAP2, OR51A2, SLC1A6, SH3GL2, UCP2, DIPK1C, SSBP2, BDP1, WDR45B, MAP1S, KRT37, POLR2C, USP12, ERCC3, DOK4, OTUD6B, OR1B1, ACTR8, JPH3, TENT5C, DNMBP, ALLC, CRYGS, CRTAC1, DEFB135, COX6B1, MFAP5

Column: 13148_2019_649_MOESM3_ESM.xlsx-BWS9_hypo-Genename
Caption: DMPs per patient are listed in Additional file 2: Table S1 and Additional file **3**  Table S2. Significant hypomethylated DMPs per patient. (XLSX 1129 kb)
Genes (194): HLA-DPB1, IGFBP4, USPL1, AGBL2, KCND2, YTHDC2, ARHGAP31, ZC3H6, S100Z, DNAJC11, CNTN4, TENM2, THBS2, SH3BP4, TFAP2E, CCND2, TNFAIP8, INPP5A, MALSU1, NAXD, MEI1, ATP4B, RNGTT, LY86, TAP1, CRADD, YBX1, ANKRD11, H2AX, IRF2BP1, GP5, THSD4, SOCS2, SDK1, PHTF1, TTC21B, TTC12, HEXD, NOM1, CEBPG, VPS35L, ADGRD1, DOC2A, PRPF19, BRMS1L, EHD3, IL16, GAREM2, NISCH, CSMD2, CCDC86, CEP112, MARK1, WBP4, CAMTA1, MCC, BOC, CYP46A1, POLR2D, TCAP, TOMM7, POLE, NPS, CYP1A1, SEC63, GRTP1, PIEZO1, MMEL1, CARD11, INSM1, IRF2, TUBGCP3, UBE2S, PRR5-ARHGAP8, KLHL6, ATP9B, DCDC2, F5, ZRANB3, LYPD6B, OTOP3, ZNF519, TBC1D22A, ZNF24, LMOD3, RPRD1A, HYCC1, RADIL, HK2, ZC3HC1, NPAS2, TMEM163, MCRS1, ARHGEF10, HDAC2, RABGAP1L, C1orf35, CSNK2B, CCDC146, SSC5D, SLC1A7, MPC1, CDH20, ASCL2, ENC1, MAML2, S100A3, PTTG1IP, SGK3, VWA3B, GNG7, PRRG4, CHRNA6, THBS3, KLB, JAKMIP3, TREML1, LRPPRC, WASHC4, RTN4IP1, NMUR1, SRM, NMRAL1, ABCC10, SCHIP1, DTL, ZNF444, PABPC1, HLA-DPA1, LRP1, C2orf78, RAB4A, MYC, PRAG1, SHISA7, GRIK5, TINAGL1, HNF1A, IWS1, SLAMF6, TERF2, FKBPL, CDIP1, PWP1, AKNA, FBXO33, SLC9A2, SMG9, LHX4, TBC1D21, PCK1, ZNF585B, GCLM, TMC1, RPH3AL, SSH2, BOP1, SIM1, STK38, ZNF460, PLEKHA7, MDC1, IFT140, CCN4, GSTT4, RLBP1, NRN1, TOP3A, ZCCHC8, TMEM97, OR4C15, RIMBP2, FOXK1, GOLGA3, MBTD1, TRIM27, TAF4B, IMMP2L, SIK1, ITPK1, COX5B, CDT1, MAML3, OR2H1, TNFAIP3, ZNF341, BBS4, H4C2, GJA8, FANCF, IZUMO1R, GADL1, PAFAH2, VEZF1

Column: 13148_2019_649_MOESM3_ESM.xlsx-MLID_BWS2_hypo-Genename
Caption: DMPs per patient are listed in Additional file 2: Table S1 and Additional file **3**  Table S2. Significant hypomethylated DMPs per patient. (XLSX 1129 kb)
Genes (229): IGSF21, ATP4A, TARBP1, ADAR, KIAA2013, PHIP, DIRAS3, ACTL8, TNS1, TBX6, XRCC2, UFM1, OTUD7B, XKR6, SYDE2, CRYAA, DRC2, POLR3E, RAB13, IGFL1, PRIMA1, KCNG2, ALDOB, MORN1, DBR1, KIF26B, LYLDT1, RPAP1, ACTG1, RCBTB1, BMAL2, DNAH2, VRK1, FOXK1, PPM1D, ARPP19, MYH10, NRXN3, KANSL2, GOLPH3, DLGAP3, GCAT, BRSK2, ZNF282, IFIT5, KCNA1, MAP2K7, SEMA5A, EFCAB5, R3HCC1L, ADGRD1, PNLIPRP1, GABRG3, ADAMTS17, GET1, ARL6IP5, CEBPG, MRPL20, ZGRF1, CASQ1, CSMD1, LYRM7, JAKMIP3, EPAS1, UQCRFS1, KIF1A, USP36, OR9Q2, SNRNP27, TEC, SORD, LEMD2, MANEA, PRR15L, H4C16, CNIH2, SFRP4, MED17, SEPTIN14, SLC34A2, GREB1, GRID2, NAV2, NLRP9, COL19A1, IGF1R, MUC6, VAT1L, EZH1, TMEM132D, CCNT1, ASIP, SNX29, PIAS1, LSAMP, LYZL4, CARS2, TUBA3C, ZCCHC10, ARHGAP40, SLN, KCNK12, DNAJC24, FUT9, GLB1L, ZFR2, INSL3, CYYR1, MAPK4, CNN1, GNA12, OSTM1, DNAH17, HS3ST4, KRT2, PSORS1C1, EIF3A, MUC2, EPHX2, TCERG1L, MMEL1, NRG1, PFKFB3, PTN, FBXL18, GALNT9, KCTD6, ETFBKMT, SLC6A19, DRC7, RMC1, TMEM181, CUZD1, C10orf90, TTC36, KMO, RBFOX3, KCNT1, HELZ, STARD3NL, SDK1, IFT57, CSGALNACT2, NANOG, SPTBN2, CPXM2, FAM50B, C4orf50, TMEM132B, ZNF554, OR4C12, ARL5B, ALKAL1, CUX2, FANCC, MGMT, IER3IP1, COL4A2, LCE1E, CACNA1E, GEMIN5, SPIRE2, OTUD6B, LCE2A, PIK3CA, ITGA2B, ADGRB3, CHD7, NSUN4, CCP110, SHCBP1, RNASE8, NEO1, ASB18, NLRP4, CFTR, EIPR1, EEF2K, GJA10, STAB2, OR51A2, SQOR, CCDC167, PCDH20, FAM110B, AMIGO1, GPC1, CHGA, SORL1, TMSB10, LRATD1, WTIP, IVL, DAPK3, ZNF594, COPS4, FOXQ1, ADARB2, TMTC1, USP42, HIBADH, KATNAL2, THSD7B, SHFL, SHC2, GABRB1, KNDC1, OR4A16, AGBL1, ETV5, TNRC18, MTMR6, SSRP1, ATP10B, CDON, TMEM97, RCVRN, IQCF1, SPRR1A, IQGAP2, SSTR2, STARD13, ZNF546, NDUFS6, OR5L1, B4GALNT3, CRP, TECTA, OR1S1

Column: 13148_2019_649_MOESM3_ESM.xlsx-MLID_BWS3_hypo-Genename
Caption: DMPs per patient are listed in Additional file 2: Table S1 and Additional file **3**  Table S2. Significant hypomethylated DMPs per patient. (XLSX 1129 kb)
Genes (226): APCDD1L, CIMIP2C, ANTXR2, NR5A1, LAMC1, HEXD, PHF19, DMWD, ANKRD10, MTCL3, PPP1CC, LMO4, CXXC5, SUFU, GPC1, HOXA10, ALDH9A1, ZIC2, TMSB10, LMBRD1, LIN28B, PTCRA, LIMK2, ANKLE2, TP53AIP1, CCDC57, DGKI, GREB1, DNAL1, MIIP, KATNAL2, MIER2, MAGOHB, F11R, ARID2, CTSO, ARHGEF17, SPRY2, PCCB, TGFBI, RAB3C, SNED1, ZNF227, ATAD5, PBX1, LHX4, PHF20, IGF1R, SEPTIN5, TLE2, DIRAS3, NDUFS5, MAST1, CYP2C19, TP53INP2, LAMB2, GPC6, TEDC2, ARMC2, ROR2, VENTX, ATF3, ACAD9, ARHGEF26, LRBA, SCAMP2, PHACTR1, GCAT, PACSIN1, ZCCHC3, CAPN1, SPEN, NHSL1, WDR73, NKX2-2, ZNF471, CNOT12, ISL2, MYORG, EBF2, MYEOV, APOLD1, POM121C, ACAP2, RXYLT1, UBR1, SKIDA1, MRPS17, KIF26B, PTPN21, IRF4, SEL1L3, TTLL10, PTDSS1, CALM3, FMN1, LNX1, CST8, GET1, FANCC, OLIG3, EEFSEC, MED17, ZNF445, SBF2, RIF1, PSTK, MYT1, RPS6KB2, RBSN, SNX29, NRN1, RPL7, PLA2G4D, PCYT2, FOXL1, TMEM41A, FAM50B, MEX3C, G2E3, KLHL33, PRKAG2, MICAL3, RXFP1, PRDM13, POGLUT3, RHEB, FOXJ1, CYP26C1, MSX1, ARHGAP18, VWA5B1, NUFIP2, TUBA1C, TOM1L1, ARHGEF12, TMEM101, TSPAN33, PAFAH2, HSPA12B, ZNF710, SLC25A27, SLC6A18, ALG10B, SLC45A4, EML2, TBC1D16, DENND1C, TLX3, MRTFB, PLEKHM3, CPEB3, PLLP, VWF, ANXA9, SERTAD3, PRPF38B, TENM4, CTDSP1, ZNF503, BRCA2, DLGAP2, ATP4B, KIF13B, FBXL22, TFAP2E, COG3, SCAND3, MYH9, TP53I13, PPP2R5E, PHLDB3, UNC5D, LMTK1, MYG1, APC2, SWSAP1, CDC5L, TLR3, TTC28, TRABD, ITPR2, CDH4, SLC12A8, PFN3, CTXN1, GGT7, AAK1, DNAJC6, MIF, ADAMTS10, LRRN4CL, PSMA5, DTX1, SUN2, KCTD12, MAPK15, HOXD10, RASGEF1A, CPA2, DOCK2, GNA12, MAP3K11, SKI, DNAH17, COMMD4, JARID2, PERP, DNAH10, CNR2, LMX1B, SFN, ESCO1, CNTNAP1, CCKBR, BTBD19, FGF20, CD36, SLC36A4, ORMDL3, DRC7, EBF4, LRRK1, TUBB, ZFYVE28, GAK
